Source: Rummagene, which extracts columns of genes from supplementary tables. Genes are given as human symbols even where the study used another organism, and not in the table's order.

Genes (5): CIB2, GJB2, HGF, LHFPL5, SLC26A4
Column: ejhg2014266a.nxml--Sequenced_gene
Caption: the method by which each variant was identified in the families are listed in **Table 2**  Variant information for 11 families with hearing impairment and locus heterogeneityGJB2HGFSLC26A4MYO7AaSLC26A4cPOU3F4dTMC1eCIB2LHFPL5

Paper: PMC4538203
